Paper: PMC4175518
Source: Rummagene, which extracts columns of genes from supplementary tables. Genes are given as human symbols even where the study used another organism, and not in the table's order.

Column: v1.xml-Table_1-Gene_symbol
Genes (48): ARHGAP5 ARL4C BIRC3 BTN3A1 BTN3A2 BTN3A3 CAMK2D CD2 CD28 CD47 CD96 CNOT6L CXCR6 DOCK10 DYNC2LI1 ETS1 FLT3 GBP4 GPR174 GPR183 HLA-DPA1 HLA-DPB1 HP ICOS IL1R2 IL7R ITK KLF12 LARP4 LBH LCK LPAR6 LRRC39 METTL8 MORC4 NAP1L2 NUP43 P2RY10 PLBD1 S100A12 S1PR1 SH2D1A SLAMF7 STAT4 TC2N TPST1 TRAT1 UTRN

Column: v1.xml-Table_2-Gene_symbol; v1.xml-Table_3-Gene_symbol
Genes (19): CD247 CD28 CD3D CD3E CD3G CD80 CD86 CTLA4 GRB2 HLA-DRA HLA-DRB1 ICOS IL2 ITK LCK PIK3CA PIK3R1 PTPN11 TRA
